Paper: PMC12890678
Source: Rummagene, which extracts columns of genes from supplementary tables. Genes are given as human symbols even where the study used another organism, and not in the table's order.

Column: Supplementaryfile1.docx-1-Metagene
Genes (768): PRDX1, IL18BP, RARA, TNFRSF10C, TRAF1, CCT6B, TRIB2, ITGB4, SH3KBP1, ASGR1, ATP5F1A, GASK1B, MC5R, CLCN5, IL1RN, DPP4, ARHGAP15, P2RX5, CD52, GPR25, BACH2, CD37, GPRC5C, CD48, PLEK, FRAT2, FADD, SAMSN1, CASP3, MAPK7, APOL3, TFEC, TAGAP, F12, HIVEP2, LMNB1, FCER1G, METTL21A, NRP2, BCL11B, HDC, EXOSC9, FZR1, FPR2, FKBP4, CALD1, CHST12, CXCR4, CD63, IFI16, C1QC, HAPLN3, KIR3DL2, UQCRB, VNN2, IL3RA, CPM, RAB1A, PROK2, CCNA1, CD151, CD8A, PDE4B, ABCB1, ETS1, IL34, CLEC17A, COL4A4, TNFRSF1A, EMP3, IL5RA, CYP27A1, ATP5F1B, ENC1, DPYD, UBASH3A, GPT2, RRP12, CA2, ACTR3, ZCRB1, ADAM28, DAB1, ADGRE3, MAK, CD300E, MLST8, B3GALT2, EIF3M, P2RY10, CARD8, ATP6V1A, NPL, ULBP1, SELL, CXCR2, PKD2L2, PIK3IP1, CD55, RRAGD, GABARAP, AMPD2, KRT86, ALDH9A1, C2CD4A, RUBCN, HS3ST1, AQP3, DHFR, CNPY3, AQP9, HSD11B1, UBA52, S100A8, GFPT2, MYL6B, MBP, FCRL4, CAMTA1, DAB2, CETN3, PSMC4, MICAL3, GLS2, CEACAM3, FCGR2A, UPK3A, PTGES2, CD40, ABCD1, TIGIT, FUT4, RAE1, DLC1, FCGR2B, CDC7, TIMM13, IL17A, STAB1, MICA, RPL37A, RGS1, DUSP2, CCL23, CD86, FES, C5AR2, SOX5, FOSB, FABP5, RETNLB, RETREG1, MS4A1, ADAM8, NUF2, CTBS, HSPB6, CRTC2, TYRO3, CCL21, FBXO30, GZMK, HNMT, ZAP70, MS4A6A, IL12A, HLA-DMB, FABP1, ELMO2, CSE1L, S100A12, CDHR1, CLECL1, KNTC1, NEFL, CRTC3, MDH1, SPCS3, XRCC6, CNR2, CCL5, CSF3R, GPR27, LTC4S, DRC2, C1QB, TRADD, CLEC4A, TREML4, MPZL1, CSRP2, CD38, GSTA4, INPP5F, CD300LB, BBS12, CD3D, THBD, PSAT1, TMED2, GPR18, CRYBB1, PLAU, NKG7, RGS16, CCL13, CD69, HVCN1, CD3E, DYRK2, CAPZA1, ZCCHC2, RDX, THUMPD2, TMBIM6, KIR2DS2, L1CAM, CBX6, CD33, STAT5B, PHLDA1, ILDR1, ACP5, IL17F, MARCKSL1, HTR2B, USP9Y, ACADM, LAMP2, GPSM3, CD53, SDCBP, PDPN, RAB38, SNURF, GRIN1, FCRLA, EXO1, KIF11, IKZF1, FASLG, ABAT, NDUFB9, FCRL2, CDKN3, ATP6V1B2, TRAF3IP2, RNF125, CCL26, SIGLEC14, FUCA1, VCAM1, STX4, FLT3LG, PTGDR2, C5orf15, CD101, SIGLEC10, LONRF3, BTNL8, ASB2, TAL1, CDK5R1, SETD7, GPR183, TLR8, IL17RA, TIPIN, CD300LF, CSTA, CREB1, AHCYL2, TNFRSF6B, CD19, CAVIN2, FCGR3A, BZW2, LRP1, ESCO2, GREM2, CSF1, DDX17, MFAP3L, UBD, RTKN2, SLC25A37, ITGA2B, ISM2, ITGAL, KDM4C, DLL4, P2RY14, HIGD1A, PTGIR, GSS, GNG7, SLC18A2, MMP25, RPS9, WNT5B, FYN, KANK2, CD22, CREB3L4, BCL6, CFP, SP100, IL21R, ACTN4, RBMS3, FCN1, CRTAM, IL17RC, ALDH3A2, PQBP1, PHRF1, WIPF1, PTRH2, HSPA4, NCR1, TOGARAM2, CFLAR, BST2, PRSS23, PLA2G4A, GNAI1, CD36, LDB3, MMD, CLEC5A, CR2, CD59, ABHD3, CD4, CD1D, ADAM12, PNPLA6, BTN2A2, CCL3L3, TXNIP, SIK1, LIME1, CDC5L, ANK1, CLEC10A, FSTL1, GZMH, CHST15, ICAM3, CD209, C1orf54, TREM2, CENPF, NUCB2, COL5A3, FUT5, DACH1, VNN1, MPL, SLAMF9, COX7A2L, NOTCH3, IFITM2, UPP1, MMP12, ATP5MG, OGT, REPS1, CASQ1, CEACAM8, NR4A3, ACAP1, ALOX15, GPX1, GM2A, RNASE2, TMPRSS3, DEPDC5, CD68, LIPA, ITGA9, GAB3, PSAP, ST8SIA4, HDGFL2, ITK, DARS1, BASP1, HAL, IRF1, IDH3A, SORL1, SPIB, BIRC5, C1orf162, CSNK2A2, ITIH2, RNF128, ICAM2, NCAM1, PDCD1LG2, MAN1B1, DOCK9, MMP15, RALB, CXCL1, CCNA2, PILRA, CMKLR1, NCF1, CD160, STAP1, HLA-DOB, FTL, CREB5, FRMD4A, C2CD4B, LRRC42, TPK1, CXCR6, KLHL21, CCL4, SYNM, CCL18, IL17RE, COL23A1, CYBB, CTSD, AXL, PARVG, ADA2, PGGHG, ADCY9, SLC15A3, C1GALT1C1, F13A1, LCK, PORCN, DAPK2, CTSZ, FOSL1, IGF2, LILRB5, FST, ENG, TOX4, IGFBP5, CTSS, PTGER2, FERMT3, LAMP3, GNLY, BMI1, CAPG, HLA-DPA1, AHCYL1, GBP3, LSP1, CDH2, GUSB, CCDC88A, CCR5, HK3, ENTPD5, BIRC3, RPS7, PELO, CFL1, YBX2, BST1, KIR2DS1, CHRM3, ANXA5, KIR2DS4, CSF1R, HEY1, ASGR2, XPO6, CD109, AKR7A3, DDX55, CD84, SCG2, EMP1, CD70, B3GALNT1, CD14, CLTB, TNIP2, MS4A2, SMCO4, TREML1, AMT, EZH2, TSLP, LST1, CD7, AIM2, NME8, KLRC1, DYNLL1, SH2D6, HLA-DQA1, CXCR1, IL2RB, KLHL7, CD96, PDGFRL, HOXA1, MYC, FCRL6, GEMIN6, FCAR, EIF1, BCL2, CD207, SLC6A4, SEC14L1, SLA, CFHR3, FGF7, NOS2, CYLD, CLEC1A, FGF2, EIF4A1, APOBEC3A, CD27, FFAR2, TACSTD2, KIRREL3, HLA-DPB1, HRH1, TNFRSF11A, CLEC4C, CMA1, SPP1, AKNA, KLRG1, COL4A1, CDK5, ENPP1, KIR2DL2, CD6, RYR1, AHNAK, ALDH1A2, DAZAP2, HUNK, CSF2, ST3GAL6, IL10RB, SLC7A7, CLEC7A, ATIC, FZD2, ITGB2, HDAC9, VIM, NFATC2IP, ELMOD3, CSTB, MGAM, NAA16, KRT23, NCR2, IL17C, AKT3, ZEB2, CTSG, HS2ST1, DLEU7, FN1, KLF5, CD200, NFKBIA, MNDA, CNR1, KIR2DS5, ABCA1, IFT80, MAGED1, C3AR1, DGKH, RHOA, SIGLEC9, KIR2DL1, RAB27B, CD302, CCR7, CNPY4, ARL1, AIF1, SIRPA, FCGR2C, METRNL, ADRM1, GLIPR1, LCORL, SIRPG, IL4R, GRB2, CD72, GZMA, IARS1, CCL20, ITGAM, SAV1, TNFSF14, PDE6C, KIR2DL3, FPR1, TBX21, CCNB1, BLK, LGALS1, ADAMTS3, SIGLEC1, CD180, CD3G, INKA2, HLA-E, TREM1, ITGA4, PKM, RCSD1, NIBAN3, SIGLEC8, ALCAM, ADAMTS12, CD83, GPR65, CLIC2, TLR9, CCR9, DAPK1, F11R, RAET1E, AICDA, IL32, SIGLEC7, FGF18, CSF2RA, CCL1, MSRB1, CD47, LAIR2, DNAJC12, IL26, CYRIA, DOC2B, ARHGAP25, TRAT1, CLEC9A, GATA3, LAMC1, MRC1, SELP, FOXP3, B3GAT1, PTGS1, RNF141, CTPS1, DUSP6, BRIP1, CD2, RNASE3, FURIN, SFXN3, MOCOS, IGF1, OSBPL1A, NOL11, EXOC6, TNFAIP2, GDE1, S100A4, TEX264, FCRL5, HLA-DQA2, CDH3, GATA2, CLIC3, MINPP1, GZMM, ITGB1, SMAD4, TNFRSF17, FCGR3B, CASP5, MICB, RPS24, CCL3L1, ERBB3, DAPP1, NCOA4, KRT80, FCRL1, DCAF12, SKAP1, NRP1, ADGRE1, EGR3, S100A9, GATM, ANKRD22, EVI5, PTGS2, SIGLEC6, CCL14, SELE, STAT5A, GMPR, IGSF6, CYP27B1, STAC, MARCO, BCL2L1, KIR3DL1, SLC35B3, SERTAD2, FCRL3, IRAG2, CPA3, LRRC32, GIPR, PNOC, RUNX2, AHSA1, IL23A, LGMN, FCGR1A, CYTH1, PRC1, CD79B, SIT1, ATM, DUSP14, STEAP4, PDIA4, CCR2, CDA, HELLS, CDC25C, SRA1, LILRA5, IVNS1ABP, PDCD1, OFD1, TCL1A, PDCD6, DBNL, BTN3A2, ABTB1, HSPA6, KLRF1, CEBPA, SIGLEC5, LTK, ATP10D, ARHGAP10, HAVCR1, FCER1A, DAXX, NTRK1, ACTG1, GLUD1, GPR137B
